Paper: PMC9936314 (part 3 of 7)
Gene lists read by software from the paper's tables and supplementary files (Rummagene). Names were converted to human gene symbols, whatever the organism studied; row order is not kept.

Column: Table_4.xlsx-cluster4-gene_id
Caption: patients ( Figure 3B ). Detail mutation frequency of each gene was provided in **Table S4**  Click here for additional data file
Genes (2475): RPN2, WNK3, FAN1, CDC20, RIPK1, POU4F1, HSPA2, CBL, SIRT2, WDR45, BTN3A3, TFDP1, RRAGA, BAG5, SEMA7A, PCNA, HIF1A, SMO, DAB2, PAGE4, SGMS1, MCL1, NFYB, COPS5, SNCB, IGF2, PTCH1, TSLP, NCOA1, TMEM102, STAT5B, TNFRSF10D, RNF216, IRS2, RPL27, EYA2, SON, EDA2R, TMED3, MINK1, TCHP, CHM, BLOC1S2, SHQ1, ST14, C1QA, DSTYK, LDHC, ARG1, MTR, VTCN1, ENTPD1, STK4, MED1, TSPAN31, ERCC5, ATG4C, DUSP6, SMARCA1, RBL2, PAX3, FOXQ1, XKR5, CREBBP, DOCK8, TAP1, IFNAR2, PRDM2, ADGRG1, DNMT3A, KIAA0930, HELLS, PREX1, PDGFRL, DDX5, AAMP, AKAP13, SLC9A1, ALOX12, PRKAR1A, RET, FH, MLKL, GREM1, SLC18A2, MAP1LC3C, YPEL3, BCL2A1, CDC73, GYPB, NCF2, CSE1L, FMOD, RRP8, SMPD1, RYR2, CYBRD1, CAPN3, INPP5D, CSF2RB, GCG, AMBP, CCL21, ALPK2, LGALS7B, MAP3K11, EN1, TIMP3, SH3RF3, MAX, PIK3R2, AKT3, ERCC2, AHI1, USP36, BLK, SCAF11, ZNF440, PNMA3, FGB, NAA16, EHBP1L1, SLC39A14, PAIP1, AKT1, COG2, GBP1, GALNT2, TIMD4, ING5, LCN2, CXADR, LYZ, SLCO2A1, CKAP5, KLF8, ATF3, TIAM2, HIP1, PIK3R3, SIGLEC5, GBP5, UBAP2, ANTXR1, SERPINB9, FA2H, FCAMR, CRADD, YWHAG, RABGGTA, ADGRF5, B4GALNT3, RELA, CCR2, LAPTM5, DPCD, TRPC6, EPAS1, PPFIA1, SPON1, NNT, CAAP1, SPP1, SCRIB, ETS2, TRIM22, PRMT2IP, TFDP2, RUNX3, CKAP4, PAFAH1B1, TERT, PLEKHO2, HTT, PLCG1, GRIN2A, FHL2, IMPACT, LRP5, B3GAT3, TRAF3, PDK4, FMN2, SERPINA1, BNIP3, APPL1, CLDN10, SPI1, HIC1, PICALM, ZNF622, PROM1, CLDN8, CASP10, BID, BARD1, TIA1, CXCR4, ADCYAP1, GLI2, TFR2, EP300, RPS3A, FOXG1, TANK, IRF7, TWF1, ATG13, GNAL, NPY5R, NOTCH2, LRRIQ3, ATG2A, CLDN1, DOK1, DMPK, MSN, PELP1, PRKACB, AKR1C3, HCLS1, PDCD2, KEAP1, CEACAM6, PTGFRN, CNKSR1, WDR35, MADD, C4A, MAGI3, DLX4, GPNMB, ARHGDIB, VEGFC, CTSS, CHL1, IL6ST, ZMIZ1, TPI1, ZC3HC1, FLNA, ATAD3A, MAP3K10, LRP2, TJP1, SOX8, AGO4, CHST15, UGCG, ANXA5, CD53, ETV3, PPP3CC, GCLM, ARHGEF9, PRKCI, MAP3K7, MPPED2, TP53BP2, FAP, HIBADH, TCF7L2, SEL1L3, EPHA7, FGFR3, TMEM117, EIF2AK4, DRAM2, CASP14, PDCD4, PARVG, ARNT2, PAWR, YME1L1, TPM3, FZR1, XKR7, NONO, ARHGAP25, KTN1, ZFP69B, CXCL16, MME, EIF4G1, PKN2, RPL8, EFNB1, NET1, TOPBP1, DOCK1, DSCAM, FGD1, ESPL1, MAPK8IP1, CASP7, PCSK9, ZNF385B, LATS1, MSH2, POLG, TNFAIP3, BCLAF1, FBXO11, SMAD1, ITGB3BP, NSMAF, PRELID1, STK40, SLC2A12, DNAJB9, TSPAN18, PLAG1, ADAMTS3, MMP9, EIF2AK2, NCSTN, MAEL, DUOX1, XKR9, KRT33B, PDGFRB, RIGI, C1S, RAB11A, GGCT, GDF5, NFE2L1, LIG3, ADM, CCNA1, ARHGEF3, MYBL2, FGF20, SAP30BP, CTSG, TNC, AIM2, CDK11B, DFFA, G2E3, TRIM69, VWCE, SH3RF1, NLRP7, CARD18, MTA1, AUTS2, KRT14, NISCH, DNAJA1, NR2E1, PPARGC1A, MYBBP1A, MICAL1, SRSF7, TAF9, ALDH1A2, FBXW7, NSMF, DLD, ERBB3, MDM2, MAP2K5, ARF1, MITF, LOXL1, PRKCB, IKBKB, NFS1, LRP1, AMPH, ITPK1, ENDOD1, UNC13B, XKR8, TPR, PARP14, CDK10, PACS2, MET, PRAMEF19, NME3, ZNF419, ZNF783, TP63, SNX8, ZNF420, GPLD1, HOMER3, SCN2A, KALRN, DAXX, LTF, TBC1D2B, TP53INP1, GNAS, ADAM12, NAMPT, ROBO2, POSTN, PCBP1, PPP1R10, JAG2, PDE1B, AKT1S1, ADGRE2, MPEG1, CANX, RB1, CX3CL1, TCEA2, CTCF, TBX2, CLN8, SAMD9, CHIT1, TNFRSF10B, AKNA, MTOR, C1orf216, MAP4K4, COL4A3, IKBIP, REL, TLR3, PTK2, ABCC3, WDFY2, CDC27, TYROBP, WIPI2, FOXO1, SPRY2, ECI2, PKN1, MPP3, SOS2, SOX4, SEMA4D, NFE2L2, ADAR, SLC25A36, ARHGEF5, LY96, CD47, HSF1, IDE, KRT16, GORAB, IKZF1, FAU, ESR1, CHMP5, AP5Z1, KMO, RARB, TERF1, PRNP, ASIC2, LRRC17, ARHGAP10, CARD14, CARD10, CLASP2, CASP1, RTN3, ITIH2, MRPL4, FBXO10, SLC1A4, PRMT2, ZBTB7A, FADS1, CCM2, CENPF, NLRP6, DRD3, CKAP2, COMP, COL5A1, KIFAP3, CDC42, CLEC10A, EGLN3, MS4A6A, STYXL1, PPP1R8, RBM17, PNMA2, MIOS, ELMO1, GAK, CIAPIN1, TRAF5, ACVR1, PTGS2, COL14A1, CAMK1D, GPRASP3, LEPROT, GPT2, SLC30A5, IRAK2, TMC8, MSX2, GJA1, ALOX15, HNF4A, ARHGEF6, HSP90AA1, HMGB2, CECR2, STAMBP, MAN2B1, TAOK2, DLGAP1, CRABP2, NEUROD1, TOPORS, ERBB2, VIL1, PPP1R13L, DOK3, HLA-A, GPR61, PSMB10, KRT8, EGFR, ACSL3, QPCT, RPL35A, RPS6KA3, MGAT1, BCL11B, NKX2-5, MCF2L, SLC6A3, UNC5B, SIAH2, DDIT4, DDIT3, C1QB, MAPK8IP2, FASLG, ALK, USP53, RNF186, CD5L, RAB3GAP1, PTEN, STK26, NFKBIA, PSAT1, RUFY3, WFS1, GATA4, SLTM, PRDM11, CCNE1, BCAP31, ATG7, NKG7, SEMA6A, HHIP, SLC6A1, C7, MOXD1, CLDN3, KCND3, DNM2, GSTA2, IL33, TEK, SFTPA2, SFPQ, ELP3, GABRB2, KPNA1, MGLL, UBE2K, DGKQ, ALOX5, TMBIM1, LACRT, CLIP3, ALOXE3, MAP3K5, LCAT, NKX3-2, PPP2CA, KCNK1, ARPC1B, PAX7, RHBDD1, ACVR1B, GMNN, PRKCG, TBC1D9, POU3F3, SHARPIN, PDE4DIP, STS, TBXAS1, BAZ2A, PLEKHF1, CYLD, ATF7, GRK5, FLT3, STEAP3, STRADB, CGB7, DPEP1, FLOT1, BIRC2, DNMT1, MERTK, PMEPA1, DRAXIN, PDIA3, ASAH2, CSNK1G2, NT5E, CASR, TICAM1, PDHA1, KNG1, MYL6, TCTN3, CDH11, HLA-B, TNIP2, BUB1B, SRPX, PIN1, SMC6, FLCN, ZEB1, MYO5B, FOXP1, CIRSR, CHIA, STAT6, SIRT5, POU3F4, ATG4D, APH1B, CITED1, CDK5, NUDT2, TPRA1, TNRC6B, LMF2, ING3, ANTXR2, TIAM1, TXNIP, STK10, LCMT1, RAD54B, DUSP9, CSDE1, BCL6, PTGS1, PRDX2, STK38, KRT18, PGM2L1, HTR2A, PLIN4, BIRC6, AGAP2, CCNB1, RPS6KB1, DHTKD1, YAP1, RNF157, DPP4, NF1, C2orf68, GCH1, APOH, CLSPN, MYOF, PTPN18, LRRK2, ALOX15B, SLC15A3, MCM9, ADA, HNMT, LGALS16, ACSS2, IFI16, ELMO2, HIPK1, RBBP6, PLEKHG2, HSPD1, THSD7A, ACSF2, GSDMC, APBB1, TRPM6, CTSL, TGFBI, SYNGAP1, RTN4, SLC30A10, XKR4, COL8A2, ITPR1, TKT, RB1CC1, TMEM161A, ADIPOQ, CD40LG, APOD, TXNRD2, MNT, GSN, RAPGEF2, RPL28, SSR3, ZNF711, RAC1, NCOR1, PCID2, CCDC93, ITGB5, PDCL3, RUBCN, RBM6, PRMT1, CHMP4B, BCL2L13, ARMC10, ATP2B1, PRAMEF4, AVP, AASS, STX5, FGF21, CTSB, SLC1A5, LILRB1, HEY2, IL17RB, ETV6, FKBP1B, CHI3L2, DKK1, SHF, NLRP9, SP3, ADARB1, PSMC2, GRIK5, UBC, FKBP15, PFKP, FDXR, NEURL1, EIF3L, ATP5MC3, PIM3, IRF2, TREM2, MECOM, NLRP2, IFNB1, RGS1, CPB2, ADAMTS1, ERN2, MCM4, TRAF6, CRLF1, PPP6C, CACNA1I, STIL, SMAD6, SENP1, SOS1, ATP2A3, TIMP2, CASP8AP2, HINT2, RNF122, MAP3K3, SAC3D1, ISLR, SHH, RAD54L, PARP2, HTATIP2, ATRX, ING2, FXR1, BCL2L1, DUOX2, CDCA7, ACTN1, INHBB, SP140, PAM, MX1, TP53, WRN, CTNNB1, EFCAB14, CCL28, RACK1, DRD5, NEDD4, DFFB, PARP12, CPEB3, SPTLC3, MTCH2, OAT, TFAP2C, CMTM3, MYO1F, TCP1, DOCK11, CLN3, KANK2, BAP1, SH3KBP1, ATR, HSPA8, MSR1, SST, IL17RA, AIFM1, CHMP3, EPB42, AADAC, GNAI2, MGST1, BNIPL, MIA3, MICALL2, LRPPRC, FAM153A, CDC25B, MAZ, RXFP2, AKAP6, BNIP2, TYRO3, SIGLEC9, P2RX7, DEGS1, ARHGEF12, IL16, EXOG, ASS1, BRAT1, ID1, ADORA1, PIAS4, AVPR1A, PAK1, PPARA, APH1A, PELI1, APOB, FHIT, MAPK7, PRKCE, ATP8B2, NBN, TRPM7, PRDX3, IL4, SDC4, EEF2, GAD1, BIN1, SERPING1, SHANK2, GATA3, ARHGAP18, TRDN, XKR6, AXIN1, MOK, MAP3K12, PPP1R12C, CDK2, TNFAIP2, AHCYL1, TMEM214, DPP3, SYCP2, ARHGEF2, CA9, CARD11, RNF168, PPP2R1B, BRCA2, PIK3CA, BRCA1, API5, PLK1, C3AR1, GLO1, DIDO1, CRYBA1, GABPB1, NAIP, MGMT, ST13, PIK3C3, RAD21, CBX4, EGR3, GATA1, BMPR2, SMAD4, UBR2, TNFAIP8, HAND2, USP17L2, ARRDC3, BMP7, LURAP1L, NLK, HMGCR, TNFSF10, ITPR3, SHC3, CASP5, SLC6A6, FAF1, LHX4, SAV1, SLC2A3, FGFR2, BTRC, FGFR1, FOXB1, WNT5A, TAF1C, VIM, MALL, CLK2, ATP7A, ATL3, DIS3, PHKB, RIPK2, LRRFIP2, FKBP8, ACER2, USP47, IL12A, CDK6, WWOX, CCND2, FAM120A, PAPPA2, LPCAT1, PIK3CB, ABI3BP, LDHB, IL11RA, ALX3, PSMB8, JTB, HLA-DRB1, JAK3, OPA1, CHMP2B, KIF5B, AKT2, CIDEC, NUP88, LEF1, HEBP2, ACSL5, RRP1B, DNMBP, OXCT1, CTLA4, UNC5D, ZC3HAV1L, GADD45B, NDEL1, SLC1A3, ITGB4, TUBE1, ZYX, PTPRN2, KCTD4, AGPAT3, SLC25A5, SAR1A, NFKB2, SRC, RFTN1, SULF2, BDKRB2, RBM14, KDM1A, ITGAV, RNF213, LTA, PAK6, CACNB2, ARPC1A, ANXA6, ZNF260, HGFAC, TNFSF14, AEBP1, RPL10, FAM171A1, MPO, IGFBP1, ADRA1A, NEK4, DNASE1L3, RTCB, EPO, PRELP, ACTN4, RALB, DDAH2, TPX2, MYRF, IGFBP3, TRAFD1, PTGFR, CP, IRF8, FIGNL1, NTRK2, VAV1, NDNF, PRSS23, GSTA1, RIN3, NRAS, DLAT, FOXC1, CUX1, PDIA4, SEC63, EML4, C1R, CKS1B, N4BP1, PRLR, PLCL1, CTH, SSTR3, PCSK6, VNN1, FOXL2, PSME2, LTK, KAT6A, RAB2A, FXN, PSMA2, IFIT2, TSC1, TBC1D24, MAGED1, KRAS, ADAM8, IL10, AMBRA1, ALB, FRMD3, MAP4, FBXO5, PTGIS, ATOH1, DHX9, MMP12, AIFM3, SIAH1, LIPC, LHX3, FBN1, CARD8, ITCH, SEC23A, SEMA3A, IFNG, BMX, DOCK2, ARSA, FMO5, TARDBP, ERN1, HLA-DRA, PRAMEF6, UCHL5, PRAMEF12, CAPN2, FOS, SLFN5, CDC123, FRA10AC1, FCGR2A, HADHB, SNAI1, EML3, CHMP7, GABRP, ASMT, TCHH, FBXO21, GRIK2, DAG1, PLA2R1, CD40, APRT, TRADD, FRS2, FDFT1, GAS6, HNRNPF, PPP3CA, BMPR1A, NACC2, FBLN1, PRAMEF25, TNFRSF11B, MMP11, POU4F3, LMBR1L, CBX1, BTG1, NOX4, THOC1, PDCD6, FCER1G, INSL4, RAC2, SULF1, SCML1, SHB, CLPTM1L, CD38, GLI3, MAPKAPK5, OXR1, SORT1, QTMAN, SHC4, ADCY10, MIEN1, JAK2, PGLS, PSG2, SLC6A12, SCN5A, ITGA4, CORO7, PRUNE2, GFRA1, APEX1, CAMK2D, RNF152, VAMP7, ALDOA, MAP3K14, ZNF449, VASP, HK2, GAL, WWC1, IP6K2, CSF3R, SAMD9L, PRAMEF15, DNM1L, ATN1, PRKD1, SNCA, A2M, ARNT, ARHGEF7, PPT1, ZNF253, RGS4, STAM, FBXO4, ARAF, ARHGEF18, PRAMEF14, MYB, DDX18, PROM2, OLFM1, EZR, RPS6KA1, MZB1, HPGD, CYP19A1, MIOX, IL32, RPTOR, HAS2, KRT25, PTN, ADAMTSL4, KCNIP3, CADM1, UBE2O, POLD1, PAX8, CDC42EP1, FHOD1, PDCD10, NGEF, GNB4, CITED2, IKZF3, PCSK5, PPP1R13B, TRIM24, ZBTB16, GDNF, BAK1, GFRAL, URI1, ACE, C1QTNF6, SIRT4, VSTM2L, SIRT3, NOX3, PHF3, PELI3, IDO1, AGTR2, IL6, PRKN, NR1H4, CRHBP, GINS3, NNMT, BMP1, BRD4, IFI6, SLIT2, SKIL, CAPN13, CYCS, TM4SF1, FOLH1, MORC3, NEDD4L, MEGF10, BCKDHB, GIMAP2, COASY, PDXDC1, IFT57, OAZ1, PRR7, PEX14, SLC4A1, PIK3CD, PLAGL2, DDR2, ITGB8, TIE1, FANCD2, UVRAG, CHST11, PPP3R2, NOTCH1, GPR65, ZMAT3, UNC5C, KIR2DL4, FGD4, PPARG, ARSB, ERBB4, NOD1, UBE2M, CYP1A1, SAT2, CALB1, JMY, AKAP12, TNFRSF19, PPP1CC, ITGAM, MLH1, PRAMEF11, CHUK, NEFL, PTK2B, GZMA, EPB41L3, CDH2, USP4, SNRPD2, CD274, SFN, E2F3, CTNND1, STK17B, RPS6KA2, CMTR1, ZNF16, RASA3, UMOD, TNS4, ROPN1L, PINK1, ZNF529, TFAP2A, CAST, RAG1, COL6A3, DDX20, ZDHHC16, GIMAP8, LAMP3, PTGR1, CSF2, HACL2, IL20RA, FLT4, KRT20, EPHA2, DLG5, CCR1, SVEP1, RASSF2, FBLN2, ZC3H12A, EYA4, NTRK1, MAG, ACTN3, SLC25A16, LGALS12, KLHL24, P2RY1, PHYH, FOXO3, MEF2C, FGG, CAPNS1, KIF1B, NRG1, HRG, SRSF6, HTR7, BUB1, PCDH1, PPP1R9A, HAX1, TRIL, FOXC2, KCNMA1, IGFBP6, DLX1, SYNC, TACR3, FNIP1, CUL1, MARK3, PALB2, GSK3B, ENDOU, WNT16, OSGIN1, TRAF7, RMDN3, ATCAY, IL10RA, PAFAH2, NUAK2, TFAP2D, ARL6IP1, TLR2, PRKD2, TIMP1, CD2, LYN, PLA2G3, MAP1S, PIK3R5, ATF6, PA2G4, CACNA1D, PTPRK, PLK3, HTRA2, DLL1, NME2, TFPT, ARHGEF17, MBD3, RYBP, GHSR, GOT2, ARFGEF3, ARVCF, TBX3, KDR, CCNB1IP1, OGG1, BACH1, GGT5, APAF1, APLP1, CEACAM5, NAPEPLD, PRAMEF8, RGL2, FOXA1, SERPINB6, NF2, MCM2, ARHGAP30, GOLGA4, PROK2, COL1A1, AGPAT1, SOX9, FAS, CD69, SLC12A9, NRCAM, CUL5, PNPT1, MTNR1B, UBQLN1, ABL1, ARRB2, ELMO3, ZNF385A, GHR, RRAGC, IGF2R, TAF9B, MAPK3, RIT2, TF, KL, ARHGEF1, BAG6, GGH, LARP4B, SPARCL1, TNF, ANP32E, SOX10, DCC, HDAC6, CLEC5A, PIM1, VAV2, IL24, NRP2, KRTAP4-9, RIN2, AMD1, TMF1, ITGA7, ARHGEF26, DCLK1, GRID1, HGS, LDLRAP1, ARHGEF19, ATG3, GPER1, YBX3, DLC1, FN1, PTPRE, KRT13, FCGR2B, RAB1B, FMO1, TOR4A, CELF2, SCX, DDX41, DST, DCBLD2, ACO1, MORN4, BIRC7, SAMHD1, RNF125, HPN, ESRRG, POLR2J, DCT, ACACA, PUF60, CDC25A, ERC1, KLF9, ST8SIA4, SPATA2, GMFG, ADCY1, TFRC, PCDHA9, MYH9, IL17B, AKR1B1, CCL14, SH3GLB1, NOS3, AIPL1, NOX1, RSL1D1, CREB3L1, STAT1, BAG1, LAMP1, PPP1R14A, LRP6, ERICH3, CARS1, MYCN, TRIM35, CCNF, GABRE, ACVR1C, CAMK2A, PPP3CB, ZNF830, SACK1F, MVP, ARHGEF4, TGFB2, RELT, SLC22A23, GCLC, KLHL3, PRICKLE1, SRPK2, STAR, NPC1, USP42, CHMP2A, HTRA1, VDAC1, REST, HYOU1, NTSR1, CRABP1, HS6ST1, HIF3A, AMIGO2, GTF2B, VSIG10, ITPKB, BGLAP, SF1, NEBL, ALKBH1, KIF11, UCP2, NRXN2, CCL5, TCIRG1, AVEN, HDAC1, TPM1, IGBP1, EVI2B, ADAM10, TEX11, HIP1R, CYBB, TMEM38B, GPRASP1, HSPB8, PRG2, AIMP1, CTSD, NRG3, CDH6, STK11, COPS4, MMP7, RHOT1, FYN, LIMS1, PTPRZ1, BMAL1, G6PD, PPM1K, RAPSN, DRAP1, COLEC11, NFKBIZ, EEF2K, MYO18A, CASP8, RTN1, DDX47, APLP2, PRKCQ, HOXD9, DICER1, FHL1, ICAM1, CD14, CX3CR1, TLR4, FZD3, CTTNBP2NL, MAP3K9, ULK3, SUPV3L1, SPNS1, UBB, BCL10, HDAC4, GABRA5, SOAT1, CHRNA3, NOX5, SLC5A11, TRAF4, EIF4A1, NCK1, RHOA, UNG, AMMECR1, ALDH3B2, PANX1, LRBA, RNF41, EFEMP1, ZSWIM2, POLR2F, PTPRC, PROC, ATIC, PTPRH, CXCL6, FABP1, UNC5A, GPD2, CHMP4C, AP3B2, PTPN2, SLC46A2, SOHLH2, SNX6, DPP8, PDE6G, TGM2, PRKCA, ITGA2, AIFM2, SEMA5A, CSF1R, COL1A2, MAD2L1, TCL1A, TJP2, ARHGAP5, ALDH9A1, CAPN1, LDLRAD4, LPIN1, SLC16A2, SLC39A10, KDSR, CHEK1, GINS1, CD1D, FGFR4, MAPK8, COL15A1, PCLO, ZFAND6, PKHD1, EPHA1, ANGPTL4, ARL6IP5, TAGLN, IGF1, TBCB, CAPN10, SFRP1, SPON2, KRT83, GADD45G, PPP1R15A, TGFBR1, PXDN, GBP2, CHEK2, SMC5, PTH1R, PHLPP1, CYP39A1, CNN1, ABR, CAPZA1, FGF10, KRIT1, TAOK1, NCKAP1L, FAM162A, ATG16L2, MTDH, COQ7, ZFYVE1, NR1H3, MNAT1, ATG9B, BHLHE41, SLC25A6, MAGEH1, SLK, ACTN2, NPY2R, TRAF1, RPS6, BECN1, CHD8, RAB33B, NOC2L, KCNMB1, EDEM1, HSPA9, CDK5RAP3, TSC2, LUM, RASA1, KIFC1, APC, ITGA3, ALX4, NAF1, PIK3R1, ANXA4, BNIP1, CSRNP3, ZNF354A, SLC38A1, AP1G1, SLC32A1, PNMA5, BMP4, KIF2C, CNR1, RAB24, MFN2, PPP1CA, GPAM, MRC1, PALD1, ULK1, OGT, BCL2L10, GRID2, MYLK, EFNA4, TUBA1A, PDE1A, RGS19, MAP2K7, RBP1, SEC22A, CD36, BMAL2, INPP1, ZNF205, IL12B, PRKCH, ASAP1, CACYBP, NLGN4X, AHR, SYP, ATP2A1, IL17A, TRIM47, KLHL20, TRPC5, FGD3, TFPI2, GDF6, ZEB2, NOG, SMPD2, HLA-G, ZFP36L1, MEF2A, GATA2, TMC6, GHRHR, ETS1, FGD2, HNRNPC, SYTL2, ELF4, CEP70, BRAF, PPARD, CYP1B1, SLC1A1, ITGB6, B4GALT1, COL3A1, AHCY, SRSF1, CYFIP1, ADAM17, ARHGEF16, MTCL1, PARP1, RGPD4, PAEP, RTKN2, CIZ1, MNDA, NGB, MALT1, ABTB3, NRK, UQCRFS1, XIAP, PBX1, RBL1, LOXL2, PRDX6, GAS2, FASTK, EGR1, APPBP2, SLC5A8, HIPK2, KLF4, POU4F2, DAPL1, ZBP1, LPL, CMTM7, EMP3, IHH, FRZB, AKAP1, CORO1C, UFL1, EPS8L1, HINT1, TGFBR2, ATP6V0B, NDUFA13, FOXO4, NGF, PRDX4, DDIAS, MCFD2, ANGPT1, ZNF268, HSF2, SIX4, RAB33A, VCAN, IRF1, INPP5E, IFNAR1, CALR, MOAP1, DUSP5, SIX1, BCAN, EGF, TMEM200A, INHBA, PCK2, SELPLG, SLIT3, ITGB1, PRKACA, RBMS3, ZKSCAN3, TWIST2, PIK3CG, MILR1, MRAS, WT1, TP53I3, BCAR1, ABCC1, GZMK, PRB1, ACIN1, HSPA13, PTPMT1, PALM, NOA1, CASP4, GNA13, CDH5, FOSL1, CAV1, FBN2, DTX3L, NLRC4, DDC, PIGR, NMNAT1, NHERF1, RABGGTB, NCKAP1, HRAS, GULP1, SLC35A1, EAF2, MS4A7, UAP1, DSG2, CHP1, PIAS1, PRKAA2, C5AR1, DPM1, CUL3, DCN, SFRP4, GZMB, CARD6, DYRK4, ABCA5, ADAM11, TLE1, FECH, GADD45A, PKMYT1, FAXDC2, JUN, PRAMEF2, WNT10B, SUOX, B2M, RAB8B, GRM4, HIPK3, PRKDC, BMP5, MYBL1, RPN1, SHISA5, KLF11, SLC12A2, NRXN3, ANKRD13C, PAX5, DCUN1D3, RBM5, FMO4, KMT2A, ARL4C, TMEM219, CACNA2D3, SOX7, PLSCR1, FTH1, CDKN2A, BAG4, RBCK1, UACA, COL17A1, TNFSF15, INPPL1, CIDEA, BLID, CST6, ITSN1, NLRP1, SART3, CREB3, GNS, GPS1, UCP3, BIRC3, CIT, PRDM9, SGPL1, ZFP36L2, PRAMEF20, STK25, DDX3X, TIRAP, CCAR2, CD248, IL7R, CFL1, BMPR1B, TAF6, TGFB3, C3, BAX, OXSR1, CSNK2A1, ENO1, RUNX2, PSMA3, LGALS13, SGCB, GBA1, ATF2, SFRP2, PAX2, MCF2, ACKR3, CD8A, TRIAP1, NDUFS1, SERPINE2, PSEN1, PSMC6, DYRK3, GNB2, PDCD6IP, ERCC3, DYRK2, SREBF1, DAPK1, IDH1, ADSL, VPS35, FADS2, GSK3A, NOD2, NDUFB11, APP, PYGL, PEG3, FAIM2, STAT3, CXCR3, LITAF, SP100, PDGFC, LIX1, NFATC1, SERPINE1, YWHAE, EDNRB, RFPL1, SLC27A4, CYFIP2, PLA2G6, YY1AP1, COG6, ADORA2A, RAB4B, ERO1A, ZPR1, CDKN1A, SLFN11, VIP, SQLE, ARRB1, IVNS1ABP, USP31, CHI3L1, RBM25, POLR2A, HLA-DQB1, SERPINB2, CCL3, ASNS, HSD17B4, SP1, AIMP2, RNH1, SOCS2, ARHGEF11, BTK, TRIM2, PRKACG, FOXM1, SERPINB13, VCAM1, GBE1, TESC, ALAS2, PENK, TMEM14A, ZSCAN9, BCAP29, IL10RB, RNF144B, ING4, MBD2, FADD, LRP8, MAEA, SLC46A3, JUND, TAPBP, AURKA, SPDEF, SULT1C2, EMC2, MTHFD1L, FFAR4, GRM5, TOP2A, DAB2IP, MGAT2, TFCP2L1, TXNRD1, CD44, G0S2, TRIM32, PRKAR2B, JAZF1, PRKCD, TRAF2, AGT, THBS2, VAV3, ATG9A, CAB39, TNFRSF21, SLC3A2, PLD3, FASTKD2, NPEPPS, ATG2B, THRA, PDPN, ACSL1, G3BP1, MECP2, ATM, UBE4B, TPP1, RGN, IL7, DBH, HADH, P4HB, PSENEN, TMEM74, CALCA, ROCK1, RPL26, PLAUR, DNASE2B, VWF, SETX, TRAF3IP2, OPN3, SELENBP1, THBS1, MAP2K1, MMP10, HOXA5, CHRNA7, ECE1, ZBTB4, ANKRD11, DDX17, TM4SF18, RPLP2, AKR1C1, HTR2B, ABTB2, HLA-C, DCDC2, ITGAL, TADA3, ADH5, IAPP, ISOC1, APBB1IP, PCK1, FANK1, IKBKE, USP10, RXRB, RRP12, ACSL6, AZU1, KIF14, KIF20B, IRAK3, KDM2B, CFTR, ENO3, ENPP2, CCDC88A, DSC2, TFAP2B, STAB1, FTMT, MCAM, LIMS2, ADCY7, CCND1, SCAP, LMNA, PIK3R4, COL4A2, TPBG, ITGA1, LIG4, SH3RF2, TBX1, DAPK2, PDE3A, PSMD10, KYNU, ARMC8, AEN, PLOD3, AATF, STX4, TMEM187, DDX42, IRF3, USP28, PHB1, ZNF443, HSPA5, RPS6KA4, MYDGF, ANGPT4, UBE2D3, ISL1, NOS2, NUAK1, APOL1, ATP6V1G2, KPNB1, ASMTL, NUP62, ZNF507, NFKB1, EYA1, DNAJC10, OBSCN, C1QC, WDFY3, IPMK, LTBR, PRF1, CD68, RIT1, IFNGR1, SLC2A14, GABRA2, HELZ, LGMN, CCND3, WIPI1, WNT7A, RBM10, EYA3, FEM1B, LRRC2, ACTB, TSC22D3, USP9X, LY75, AQP1, ITGA6, NUCB1, NUDT7, MT1H, CCNL2, PSEN2, PTGER3, CDK19, TRIO, CTC1, SIN3A, CSRNP1, CTNNA1, PAK3, BTG3, ADD1, KANK1, TMPRSS4, SNAI2, EIF2AK3, IFNA2, ANO6, DAPK3, GHRL, HSP90B1, PLEKHN1, CDKN2B, GNB1, CHP2, IL3RA, CAT, GJB2, RNASE6, TCEA1, PSG1, PSME3, SLC9A6, PRMT6, FZD9, MAGEA3, CYTH1, COL27A1, KCNB1, NR5A1, ZC3H8, GATA6, KREMEN1, CAPG, MFGE8, SERBP1, TAX1BP1, ADRA2A, GSS, NAA15, RPL7A, NKX3-1, CD5, ANKLE2, MAPK1, PSMA5, HCK, FATE1, QSOX1, ADAMTS20, SGK1, ATP6V0A1, ZNF304, CDC25C, IL1RAP, ZNF32, FBL, RBP4, ADIPOR2, ALDH6A1, NDRG1, ASCL1, FUT4, FBXO3, ERCC6, EIF2AK1, DGKA, RHOBTB3, MBTPS2, IRAK1, NR3C1, TRIB3, PRAMEF1, SLC7A5, CASP2, SLC16A7, AMPD3, NLRC5, ATP8A2, CENPV, RPA1, UBD, ULK2, FGF2, ALDH8A1, PLAC8, MEF2D, CIMAP1B, DDX39A, C3orf38, MED13L, GOPC, TNFRSF10C, HSP90AB1, MSX1, FNIP2, BCL3, AR, SYMPK, SLC2A2, PRAME, NLRP3, CTTN, PEG10, CS, CDC34, LONP1, COL2A1, COL4A5, MYOCD, ERCC1, FGA, MORF4L1, PTPN6, WNK1, POLB, TNFRSF25, TRIM39, SLC75A1, CRIPTO, CD3E, SIX3, PTPN22, ATG16L1, POLE4, PIM2, MBD1, SCP2, LACC1, ENOSF1, GSDMB, DEPTOR, CCAR1, RABEP1, GABBR1, ALDH3A1, FSTL1, EDAR, PATL1, ZBTB43, HGF, TM2D1, CASK, ANXA3, ECT2, COMT, TNFRSF1A, IL1R1, ZCCHC7, PCGF2, IL2RB, LDHD, KIF23, CAMKK2, NES, CA4, USP6NL, EEF1A2, RNPS1, RASGRF2, LATS2, ZNF91, ATG4A, MRPS30, JADE1, PPP2R1A, PLEKHO1, PHIP, PHLDA1, OSMR, SKAP1, CIB1, LCK, BRMS1, CARM1, HDAC2, DIO3, ERLIN2, MAP2K4, SLAMF8, SESN2, PGD
